Paper: PMC10361544
Gene lists read by software from the paper's tables and supplementary files (Rummagene). Names were converted to human gene symbols, whatever the organism studied; row order is not kept.

Column: CTM2-13-e1317-s001.docx-1-Gene
Caption: for a detailed description of patient clinical characteristics and methods (Additional file 1: Tables **S1**)  Supporting Inormation  Click here for additional data file
Genes (10): AHNAK2, HPRT1, RNF43, IL12RB2, CALHM2, MEGF10, HTR2B, SLC25A38, TLR1, EDNRB

Column: CTM2-13-e1317-s001.docx-2-Gene
Caption: for a detailed description of patient clinical characteristics and methods (Additional file 1: Tables **S1**)  Supporting Inormation  Click here for additional data file
Genes (7): MEGF10, IL12RB2, CALHM2, HTR2B, AHNAK2, RNF43, SLC25A38

Column: CTM2-13-e1317-s001.docx-3-Gene; CTM2-13-e1317-s001.docx-4-Gene
Caption: for a detailed description of patient clinical characteristics and methods (Additional file 1: Tables **S1**)  Supporting Inormation  Click here for additional data file
Genes (9): SLC25A38, CALHM2, MEGF10, TLR1, RNF43, AHNAK2, IL12RB2, EDNRB, HTR2B
